Paper: PMC3884170
Source: Rummagene, which extracts columns of genes from supplementary tables. Genes are given as human symbols even where the study used another organism, and not in the table's order.

Column: hrp-0080-0137.nxml--Gene
Caption: from the first 30-45 days of life [6] to 3 months, then 6 months [2**1**]  Monogenic subtypes of neonatal and infancy-onset diabetes mellitusAbnormal pancreatic developmentPLAGL1ZFP57PDX1PTF1AHNF1BRFX6GATA6GLIS3NEUROG3NEUROD1PAX6Abnormal β-cell functionKCNJ11ABCC8INSGCKSLC2A2 (GLUT2)SLC19A2Destruction of β-cellsEIF2AK3IER3IP1FOXP3WFS1
Genes (21): ABCC8, EIF2AK3, FOXP3, GATA6, GCK, GLIS3, HNF1B, IER3IP1, INS, KCNJ11, NEUROD1, NEUROG3, PAX6, PDX1, PLAGL1, PTF1A, RFX6, SLC19A2, SLC2A2, WFS1, ZFP57
